Paper: PMC7723522
Source: Rummagene, which extracts columns of genes from supplementary tables. Genes are given as human symbols even where the study used another organism, and not in the table's order.

Column: atm-08-21-1380.nxml--IRG_1
Caption: among the IRGP signature participate in many immune processes, mainly including antimicrobials and cytokines (**Table 3**)  Model information about IRGPs signatureTNFAIP3CCR1CHUKDDX58NCK1PTAFRPTNHSPA4TNCPTHLHSDC2IL2RBSPP1IL10RBIL6RSERPIND1FABP6RAC2S100A8PLAUTFRCTNFSF15LCP2RFXAPPRKCGSOS1
Genes (25): FAM3D, GZMB, CD3E, CTF1, IL4R, GBP2, CRLF3, INHBA, KCNH2, EDNRB, CD8A, SEMA3A, F2RL1, AQP9, CCN2, APOBEC3G, CXCL6, EGF, IL17RD, CCL18, PGF, IRF5, CD4, ABCC4, BTK

Column: atm-08-21-1380.nxml--IRG_2
Genes (26): CCR1, RAC2, PLAU, TNFAIP3, PRKCG, SERPIND1, NCK1, IL6R, PTAFR, PTHLH, SDC2, IL10RB, RFXAP, S100A8, IL2RB, TNC, SOS1, TFRC, FABP6, RIGI, HSPA4, SPP1, PTN, CHUK, LCP2, TNFSF15
